Paper: PMC11743603
Gene lists read by software from the paper's tables and supplementary files (Rummagene). Names were converted to human gene symbols, whatever the organism studied; row order is not kept.

Column: 41413_2024_372_MOESM2_ESM.xlsx-COL1A1_Macrophage_and_Neutroph-COL1A1_Neutrophil
Genes (967): PNPLA2, UPP1, SLC2A3, TLE3, ARHGDIA, CSF2RB, MGST2, MXD1, MGAM, MAP7D1, GRB2, LTC4S, IER5, NFE2L2, NCF4, TNFAIP3, IRF8, CEACAM8, ATP5MC2, NR4A3, LIMS1, RAP1B, BRAF, MFSD1, ARPC2, LCP2, SOD2, EP300, SERPINB9, RALA, RGS19, ITSN2, DBI, RBM47, SLA, ANXA11, RAB27A, GPBP1, CCL2, IL17RA, DEDD2, RAB7A, HLA-DMB, MOB1A, ZNF385A, TAGAP, RUBCNL, VSIR, MERTK, MARCO, TRAF1, CCL3, MGLL, CLEC5A, GPX1, GPX4, CYRIB, IRS2, FOSL2, PRR13, TMEM170B, TNFRSF1B, CD86, ETF1, SNN, CSGALNACT2, GDI1, IGSF6, OLR1, RBPJ, KPNB1, PFKFB3, FGL2, HLA-DMA, ACTB, FCER1G, FLOT2, MAP2K3, B2M, ADAM9, NIN, CCL4, MT-ATP8, GNS, CCR1, AGAP3, ZEB2, ASAH1, ANXA2, ZC3H12C, DYNC1H1, CD14, ITPRIP, PLSCR1, CTSS, MS4A4A, PHACTR1, MCEMP1, AP2A2, BST1, RAB31, SH3BGRL, GNG2, QSOX1, LGMN, FTL, STX4, ANPEP, PLD3, GPSM3, PLBD1, ATP6V0B, TP53INP2, MMP8, BST2, SAMSN1, LPGAT1, TUT7, TMBIM1, GLUD1, RRAGC, AP2S1, FRAT2, ITGAX, EHD1, ATP11B, TKT, FOS, SNX9, HK2, CLN8, CD93, LITAF, LRRFIP1, IGF2R, MSN, TNFSF13B, FCGR2A, S100A4, IQGAP1, ACTR3, CREBRF, ARL6IP1, MPP1, RCOR1, ATP6AP1, PLAU, TMEM70, BLOC1S1, SHOC2, PTEN, SLC1A3, CD163, CAB39, LGALS9, CD53, CXCL1, ARF6, WDR1, TLN1, LACTB, ABRACL, MT-ND6, GMFG, CYRIA, SFT2D1, HLA-DOA, CXCR1, PPP1R12A, PRNP, PLTP, PSMA6, MAFB, RTF2, ARHGAP18, BRI3, HLA-A, MFSD2A, VNN2, C1QB, CCRL2, HCST, TRIB1, CTSZ, GCA, CYSTM1, LIPA, VASP, C1orf54, CXCR2, LAT2, B3GNT5, PIK3AP1, DDX3X, LBR, YPEL5, FAM107B, MT-ATP6, ATP6V1B2, CBL, FCGR3B, FCGR3A, YWHAB, IFI6, HPGDS, MAN1A1, NCOR2, CARD16, CCL3L3, AKAP13, DUSP2, ACTR2, DOCK2, HLA-DRB1, AP1S2, IFIH1, BCL6, TBXAS1, RGS10, HSD17B11, DAB2, SKAP2, RILPL2, FKBP5, SIRPA, ARRB2, CYP1B1, CYB5R4, PPT1, OTUD1, PTP4A1, MSRB1, CLIC1, DNAJB1, MAPK1, MKRN1, CEBPB, NFKBID, HEXB, SORL1, MTPN, FGD4, ACSL1, OSBPL8, OAZ1, GNA13, MAFG, RASGRP3, BLVRB, STK38, CKAP4, ARID4B, FNDC3A, DSE, CXCL8, APLP2, ATP13A3, GYG1, CEP170, PYGL, CYTH4, NANS, CFLAR, MTSS1, MAN2A2, PTPN1, SERPINB1, CSF2RA, CXCL16, ACP2, RAC1, PLXNC1, TFDP1, CLTC, RNASET2, C1QC, PARP14, TNFAIP2, CCL3L1, ETS2, PFN1, YWHAZ, B4GALT1, PTAFR, TREM1, ARHGDIB, TNIP1, IRAK1, THEMIS2, MT-CO1, JOSD1, TMEM176B, RABGEF1, MT-CO2, FABP5, LCP1, SOCS3, GPR183, FEM1B, LHFPL2, ADAP2, M6PR, GRN, APMAP, HLA-DPB1, DAPK1, PNPLA8, DUSP6, HLA-E, NRIP3, PHLDA1, FMNL1, PTBP3, PPP1R15A, RAPGEF1, MMP9, PPP1R18, CHD2, INSIG1, PYCARD, HIGD2A, FKBP4, PPIF, TANK, ATP5F1E, CYBB, LGALS1, RNF145, CCL20, NABP1, GNB1, LAPTM5, DOK2, CRISP3, PTP4A2, MBP, CD44, IL1B, TPM4, PIK3R5, APBB1IP, CPD, LPXN, SLCO2B1, SLC11A1, ARPC5, AMPD3, STOM, ARL8B, MAP3K2, TYMP, THBD, SLC25A37, WAC, RIT1, PABPC1, RHOG, APOE, ATP6AP2, MGAT1, IFI44, SLC36A4, EPB41L3, AKR1A1, STK4, TGFBI, CDKN1A, PLEKHA2, MEF2D, NCF2, PLXND1, PGLYRP1, KCTD12, BAX, NCS1, CRIP1, PRKAR1A, SLC6A6, FILIP1L, AGFG1, IRAK3, CXCL2, CSF1R, RTN4, EGR3, CD36, TYROBP, BCL2A1, PLEKHB2, ATP5MG, NAA50, CFD, CLEC12A, ICAM1, CYTH1, KYNU, ADAM10, PRKCB, MAPRE1, MYH9, DOCK10, C5AR1, MAX, ZFAND2A, CACYBP, MYO1E, CPVL, JDP2, HAPSTR1, SMAP2, TPST2, CNN2, PAG1, NPL, SLC7A7, C1QA, NPC2, CD83, FKBP1A, INPP5D, YBX1, HCAR2, ZC3H12A, MAP4K4, RYBP, MCL1, YPEL3, RGS1, GNAI3, PEPD, MITF, PHF20L1, CLEC4D, LILRB2, KMT2E, COL1A1, CYBA, ELL2, ARL4C, FNBP1, EIF4A1, SNX10, TMEM154, MT-CYB, SF1, FGR, NSMAF, SLC43A2, HLA-C, SDCBP, CTSH, LY96, HSPA1B, CELF1, NFKB1, SLC16A10, RASGEF1B, ZFP36, COTL1, ZBTB43, LAMTOR3, ALDH2, CD84, CXCL3, ASAP1, PTGS1, NCOA4, TXN, RAC2, BIRC3, DPYSL2, MT-ND5, CD55, NFKBIZ, DNTTIP2, TALDO1, SLC43A3, S100P, MAN2B1, TMSB10, PARVG, DOCK8, VAT1, LGALS3BP, FAM53C, CPEB4, IL6, S100A9, PPP1R15B, IVNS1ABP, ATP6V0E1, GSTO1, CYFIP1, CTSC, HMOX1, LASP1, CYP4F3, IGSF21, ANP32A, CD4, NINJ1, COLEC12, CCL18, MME, CREBBP, CSF3R, C3AR1, MARCKS, USF2, BOD1L1, MRC1, IFNGR2, UCP2, PELI1, SPOPL, RNASE6, PTPRC, ATP6V1H, NOP10, ALDOA, BTG2, SAMHD1, CMTM3, MPEG1, EAF1, ADD3, TLNRD1, FPR3, PABPC4, TET2, TREM2, ABL2, PPP4R2, ARL5B, DENND5A, DDAH2, KCNAB2, OGA, PEA15, AHNAK, NAMPT, PECAM1, RAD21, STK17B, EMB, CEACAM1, CHMP1B, CHCHD10, FYB1, EVI2A, GNAI2, RAP2B, LILRB5, HNMT, MYO9B, OXSR1, ATP2B1, TMSB4X, VSIG4, NFKBIA, ATP2A2, PTPRE, SUSD6, MS4A6A, CHIC2, LRP10, SQOR, IQGAP2, CLEC4E, GPR137B, CCDC88A, LCN2, TXNRD1, PLAUR, CCND3, FBXL5, PGD, ATP6V0D1, SELENOP, TP53BP2, CSTB, STX11, SPI1, PTK2B, NRP1, SELL, CMTM6, KDM6B, WTAP, GYPC, FNIP2, RFLNB, HLA-DQA1, CD276, BIN2, TNS1, FOLR2, OASL, GPR160, LYZ, EIF2AK2, MEGF9, CTSL, MYD88, GLRX, ZNF281, SH2B3, GOLGA7, LMNA, GLIPR2, CDKN2D, SLC11A2, RASSF4, ATG3, TMEM176A, USP12, PSAP, FCGBP, RNF149, RESF1, AZIN1, IRF2BP2, LTF, MACROH2A1, SH3BP5, HCLS1, DNAJA4, TMCC3, TNFAIP8, USP10, MNDA, HLA-DQB1, SIRPB1, KIAA0930, SLC25A5, CMIP, CALM3, MPDU1, ATP2C1, UBE2R2, HSPA8, WIPF1, LST1, VMP1, PPP2R5A, IFIT3, MFSD12, PLP2, CSTA, NRP2, PCBP1, TNF, HSPA1A, CDA, PAK1, TXNIP, IER3, ATP5F1B, LYN, TPP1, CST3, NCKAP1L, PMAIP1, EHD4, FAM8A1, SPAG9, CAPZA1, MS4A7, RGS2, RASSF2, DUSP1, RB1CC1, RAB8B, CLEC2B, AHR, PLEKHO1, LRG1, ST3GAL6, C2, TLR4, IL2RG, FCGRT, TFEC, SYK, USP15, BAZ1A, NDEL1, HECA, ETV3, GNPDA1, STX3, GM2A, MT-ND4, MYL6, MAPK13, IL1RN, ZFP36L1, PLEK, HLA-DPA1, ROCK1, KMO, SYNGR2, EFHD2, IFIT2, ATP6V1C1, COMT, GRK2, TCIRG1, TMEM71, BID, HSPH1, MBOAT7, EMP3, PTPN12, RAB5C, PLEKHM2, KIF1B, A2M, S100A11, ZNF267, VIM, SAT1, TACC1, SMS, HCK, REL, DRAM1, ADAM8, RALB, PADI4, ARHGAP9, ENSA, COXFA4L3, PTGER4, CFL1, GCLM, CAST, CAP1, S100A8, AP1B1, CD48, AIF1, CPM, PRKDC, ALAS1, KLF6, PSEN1, GAS2L3, LPL, MT-ND3, MYO5A, TDP2, NLRP3, MAP2K1, EMILIN2, DDX60L, MSL1, HLA-B, VAMP8, ME2, DIAPH1, RXRA, RNF130, OSTF1, FOXO3, TUBA1C, CASP1, WAS, CAPG, RAB3D, TTYH3, SH3KBP1, S100A12, FCGR2B, HSPA6, FCN1, PTGS2, DOCK4, SPP1, NRIP1, SGK1, RNH1, TAGLN2, RNF19B, TMOD3, CAPNS1, ABCA1, PDE4DIP, CCL5, MID1IP1, GBP2, PDE4B, HPCAL1, SERPINF1, CHMP4B, SEC14L1, SQSTM1, SPRING1, OSM, ARFGEF1, ZC3HAV1, CNDP2, MAPKAPK2, FMNL2, ATP6V1A, MSR1, METTL9, BASP1, IL18, NEU1, PICALM, SYAP1, MMP19, GPR65, RAB32, GPR34, RB1, CCL4L2, ATP1B3, IFITM2, KPNA4, ANTXR2, APOC1, HMGA1, MYL12A, WIPF2, LY86, ZYX, MFHAS1, WSB1, MMP2, TMEM123, CD74, QPCT, PREX1, FPR1, ARPC3, SOS2, KDM5A, CORO1C, ALCAM, LILRB4, RIPOR2, MX2, ANXA3, SERINC3, EIF4E, ARG1, AKR1B1, GLUL, SMCHD1, RHOA, SOAT1, TAOK3, LRRK2, IL6R, MCTP1, SERPINB8, GGA1, IL10RA, AQP9, MTMR3, CREG1, AGTPBP1, SEPTIN7, B4GALT5, NCEH1, GLA, ARHGAP30, BPI, HLA-DRA, IL18R1, RAB11FIP1, IL1A, ISG15, MT-ND1, SLC15A3, N4BP1, ARPC1B, GLIPR1, C6orf62, MYO1F, LAMP1, RP2, C1orf162, ITGAM, PRDM1, LAIR1, GPNMB, RASSF5, FTH1, TLR2, STMN1, RASSF3, CD37, SHTN1, CTDSP1, GABARAPL1, G0S2, UBXN2B, CDC42, ADA2, HADHB, CHD1, CLEC7A, SKI, CXCR4, IFNGR1, PDXK, CELF2, GNAQ, CD24, DOK3, FKBP15, ITGA5, SRGN, TPM3, BCL3, IFRD1, ACTG1, ITGB2, NUMB, CAPZB, EVI2B, DAZAP2, PIM3, SLAMF8, FLNA, CD68, RNASE1, TUBA1B, MAPK14, CDV3, RAB10, RNF24, ATP6V1F, RTN3, PLIN2, MT-ND2, PRKCD, CTSD, FERMT3, IFI30, ACAP2, GNA15, NBN, CTSB, ACP5, PILRA, SKIL, LAMP2, WDR26, LTA4H, DUSP5, WNK1, ALOX5AP, SGTB, STAB1, MT-CO3, CSNK1D, IL1R2, CDC42EP3, CAMP, TNFAIP6, YWHAG, HAVCR2, HMGB2

Column: 41413_2024_372_MOESM4_ESM.pdf-9-Gene_name
Genes (8): ACAN, ACTA2, FAP, COL3A1, GAPDH, COL2A1, COL1A1, S100A4

Column: 41413_2024_372_MOESM4_ESM.pdf-10-Gene_acronyms
Genes (35): LGALS1, MMP3, CXCR4, CD68, HLA-DRA, ANGPTL4, CD34, COL1A1, COL3A1, HTRA1, ASPN, CHI3L2, ALDOA, CNMD, ITGB1, HBB, CAPZA1, GNB1, CCR1, ACAN, POSTN, PDGFRA, GPX3, LYZ, MPO, LGALS3BP, CHI3L1, ITGAM, PTPRC, FAP, RGS5, ACTA2, CD163, COL2A1, PECAM1

Column: 41413_2024_372_MOESM4_ESM.pdf-11-RORA
Genes (10): S100A9, VIM, STMN1, NCOR2, TGFBI, TAGLN, SPP1, TOP2A, SOX9, S100A4
